Paper: PMC11802808
Source: Rummagene, which extracts columns of genes from supplementary tables. Genes are given as human symbols even where the study used another organism, and not in the table's order.

Column: Table4.xlsx-Sheet_1-elements
Genes (13): ATF4, ATP1A1, ATP1B4, BAD, CREB3L2, CREB3L4, CYBA, FXYD2, GNB2, MAPK1, MAPK3, NOXA1, YWHAE
